Source: Rummagene, which extracts columns of genes from supplementary tables. Genes are given as human symbols even where the study used another organism, and not in the table's order.

Genes (18): GSK3B, IRAK4, CDK1, MELK, TNK2, PDK1, ITK, CLK2, MAPK10, INSR, DYRK1A, CDK2, CHEK1, EGFR, JAK2, CDK6, ALK, MAPK1
Column: ijms-23-02156.nxml--Target
Caption: sdf format for each 3D structure of the twenty proteins (see ligand code in **Table 4**)  A summary of all proteins (active and inactive) obtained from preprocessing methodsACKALKCDK1CDK2CDK6INSRITKJAK2JNK3MELKCHK1CK2a1CLK2DYRK1AEGFRERK2GSK3BIRAK4MAPK2K1PDK1

Genes (19): CDK2, EGFR, DYRK1A, JAK2, INSR, MELK, CHEK1, MAP2K1, CDK6, MAPK1, ALK, CSNK2A1, CDK1, ITK, MAPK10, IRAK4, TNK2, PDK1, CLK2
Column: ijms-23-02156.nxml--Protein

Paper: PMC8877815
